Paper: PMC13479856
Gene lists read by software from the paper's tables and supplementary files (Rummagene). Names were converted to human gene symbols, whatever the organism studied; row order is not kept.

Column: ADVS-9999-e77192-s001.docx-0-Gene_name; ADVS-13-e77192-s001.docx-0-Gene_name
Genes (7): FGFR1, COL1A1, COL1A2, CD163, DCN, FN1, SMAD7
